Source: Rummagene, which extracts columns of genes from supplementary tables. Genes are given as human symbols even where the study used another organism, and not in the table's order.

Genes (23): ADCY5, ROPN1B, MUC20, KALRN, ACAP2, GP5, HACD2, CCDC14, HEG1, MYLK, ZNF148, APOD, TNK2, ZDHHC19, SENP5, PCYT1A, MUC4, SLC12A8, MUC13, TFRC, PLXNA1, ITGB5, ROPN1
Column: pone.0044573.s007.doc-0-Gene
Caption: **Table S4**  Primers for identification of SNP markers in the region of F4acR that were genotyped in outbred populations. (DOC)  Click here for additional data file

Paper: PMC3440394
